Paper: PMC2712742
Source: Rummagene, which extracts columns of genes from supplementary tables. Genes are given as human symbols even where the study used another organism, and not in the table's order.

Column: 1753-6561-3-S4-S12.nxml--Human_ortholog_HGNC
Caption: Figures 1 and **2**  Names of the annotated genes for condition MM24BAZ1BAP000775.4PRKCQABHD6C15orf27CCNYDTX4
Genes (6): ABHD6, BAZ1B, CCNY, DTX4, PRKCQ, TMEM266
